Paper: PMC12217272
Source: Rummagene, which extracts columns of genes from supplementary tables. Genes are given as human symbols even where the study used another organism, and not in the table's order.

Column: 41598_2025_5704_MOESM1_ESM.docx-5-Gene_Name
Genes (13): C1QC C1R C1S CD163 CERS6 CSF1R FOLR2 GPR34 LCP1 LRAT LYVE1 PAQR9 RXFP1

Column: 41598_2025_5704_MOESM1_ESM.docx-8-Gene_Name
Genes (25): ARHGEF26 C1QC C1R C3AR1 CD163 CD209 CSRNP3 DNASE1L3 ELL2 F13A1 GPR34 HAVCR1 KBTBD13 KIAA1210 LYVE1 MEOX1 MPEG1 OPCML PDGFRA PLA2G5 PTPRC PVR SHROOM2 SNAI3 TIPARP

Column: 41598_2025_5704_MOESM1_ESM.docx-10-Gene_Name
Genes (23): ADAMTS12 CREB3L2 EFEMP2 GDPD5 KCNK3 LRRC4B METTL24 MYH6 MYL4 MYL7 NPTX2 NR2F1 NXPH3 PDLIM4 PSIP1 RAB27B RERG SOD3 SYT12 TEAD2 TXNDC5 WLS ZDHHC13

Column: 41598_2025_5704_MOESM1_ESM.docx-11-Gene_Name
Genes (20): ABCG1 ANKH CPN2 EFL1 EXTL1 FGF13 GPT IRX4 KCNJ2 LPCAT3 MYL3 MYO5B PPFIBP1 RNF183 SLC12A7 SLC60A1 SPACA7 ST6GALNAC1 STRN TBC1D24

Column: 41598_2025_5704_MOESM1_ESM.docx-12-Gene_Name
Genes (23): ADAMTS12 CREB3L2 EFEMP2 GDPD5 KCNK3 LRRC4B METTL24 MYH6 MYL4 MYL7 NPTX2 NR2F1 PDIA4 PDLIM4 PSIP1 RERG RHBDL3 SOD3 TEAD2 TXNDC5 WLS ZDHHC13 ZNF483

Column: 41598_2025_5704_MOESM1_ESM.docx-13-Gene_Name
Genes (19): ABCG1 ADCY10 ANKH CDV3 CPN2 EFL1 EXTL1 GPT IRX4 KCNJ2 LPCAT3 MYL3 MYO5B PPFIBP1 RNF183 SLC12A7 SLC60A1 SPACA7 ST6GALNAC1

Column: 41598_2025_5704_MOESM1_ESM.docx-14-Gene_Symbol
Genes (25): ACTC1 ATP2A2 CKM DES EEF1A1 GAPDH MB MT-ATP6 MT-CO1 MT-CO2 MT-CO3 MT-CYB MT-ND1 MT-ND2 MT-ND3 MT-ND4 MT-ND5 MYH6 MYL4 MYL7 NPPA PAM TNNT2 TPM1 TTN

Column: 41598_2025_5704_MOESM1_ESM.docx-15-Gene_Symbol; 41598_2025_5704_MOESM1_ESM.docx-16-Gene_Symbol
Genes (25): ACTA1 ACTC1 ATP2A2 CKM DES GAPDH MB MT-ATP6 MT-CO1 MT-CO2 MT-CO3 MT-CYB MT-ND1 MT-ND2 MT-ND3 MT-ND4 MT-ND5 MYBPC3 MYH7 MYL2 MYL3 PLN TNNT2 TPM1 TTN

Column: 41598_2025_5704_MOESM1_ESM.docx-17-Gene_Symbol
Genes (31): ACTA1 ACTC1 ATP2A2 CKM DES EEF1A1 GAPDH MB MT-ATP6 MT-CO1 MT-CO2 MT-CO3 MT-CYB MT-ND1 MT-ND2 MT-ND3 MT-ND4 MT-ND5 MYBPC3 MYH6 MYH7 MYL2 MYL3 MYL4 MYL7 NPPA PAM PLN TNNT2 TPM1 TTN
